Paper: PMC9954580
Gene lists read by software from the paper's tables and supplementary files (Rummagene). Names were converted to human gene symbols, whatever the organism studied; row order is not kept.

Column: cancers-15-01004.nxml--Biomarker_Staining_Results
Caption: biomarkers, with staining greater than 10% per core in 22/27 and 30/35 samples, respectively (**Table 2**)  Biomarker staining results and correlations. n, number of patients; S.D., standard deviation; a Spearman’s rank correlation coefficient; b, significance levelAntibodyRANKRANKLCD146CD163CD68CD4+CD8+PD-1PD-L1Correlations between Biomarkers
Genes (8): CD274, CD8A, MCAM, TNFRSF11A, CD68, CD163, TNFSF11, CD4
